Paper: PMC8179341 (part 2 of 2)
Source: Rummagene, which extracts columns of genes from supplementary tables. Genes are given as human symbols even where the study used another organism, and not in the table's order.

Column: SC-012-D0SC06327D-s005.xlsx-Protein-protein_interactions-Unnamed_1
Genes (1676): A2M, AAK1, AARSD1, ABCA7, ABCF1, ABHD16A, ABI1, ABI2, ABLIM2, ACADVL, ACAT2, ACD, ACO2, ACP2, ACP5, ACP6, ACSF2, ACSL3, ACTA1, ACTB, ACTG1, ACTN2, ACTN3, ACTR1A, ACTR2, ACVR1, ACY3, ADAM10, ADAM12, ADAM15, ADAM17, ADAM9, ADAMTS7, ADGRF4, ADH6, ADHFE1, ADIPOQ, ADORA1, ADORA2B, ADRB1, ADRB2, AEBP2, AFDN, AFP, AGR2, AGT, AGTR1, AHCTF1, AHNAK, AHNAK2, AHR, AICDA, AIDA, AIF1, AIG1, AKAP12, AKT1, ALAS1, ALCAM, ALDH2, ALPK3, ALS2CL, AMER1, AMH, AMIGO1, AMOT, ANAPC11, ANG, ANK3, ANKRD11, ANKRD12, ANKRD28, ANKRD31, ANKRD46, ANKRD50, ANKS4B, ANP32B, ANXA1, ANXA2, ANXA3, ANXA4, ANXA5, ANXA6, ANXA7, AOC3, AP1G1, AP1M2, AP2M1, APBA2, APC, APH1A, APLP1, APOA5, APOH, APP, AQP1, AQP2, AQP6, AQP8, AQP9, AR, ARAF, AREG, ARF3, ARF4, ARF5, ARF6, ARFGAP3, ARHGAP17, ARHGAP27, ARHGAP4, ARHGDIA, ARHGEF12, ARHGEF2, ARHGEF5, ARID5A, ARL13B, ARL15, ARL4D, ARL8B, ARLN, ARMC8, ARR3, ARRB1, ARRB2, ASF1B, ASGR1, ASH1L, ASL, ASPH, ASTN2, ASXL1, ASZ1, ATAD2, ATF4, ATF7IP, ATG12, ATG5, ATG9A, ATN1, ATOX1, ATP11C, ATP13A2, ATP1A1, ATP2B1, ATP2B4, ATP5F1C, ATP5MF, ATP6AP1, ATP6AP2, ATP6V0A1, ATP6V0C, ATP6V0D1, ATP6V1B1, ATP6V1E1, ATP7B, ATP8B1, ATP8B3, ATP9A, ATPAF2, ATR, ATRX, ATXN1, ATXN7, ATXN7L1, ATXN7L2, AXDND1, B2M, B4GALT2, B4GAT1, BACE1, BAD, BAG3, BAG4, BAG5, BAG6, BANP, BASP1, BATF2, BBS1, BBS4, BBS7, BCAR3, BCL10, BCL2A1, BCL2L13, BCL2L15, BECN1, BEND7, BEX3, BHLHE40, BID, BIK, BIN1, BMPR1A, BNIP3, BORCS8, BRAT1, BRCA1, BRCA2, BRF2, BTBD2, BTN3A3, BUB1, C1QTNF9, C2CD3, C2orf78, C3, C4A, C5, C5AR2, C8orf33, CACNA1A, CACYBP, CALCA, CALCOCO2, CALM1, CAMK2B, CAND2, CAPG, CAPN1, CAPN12, CAPN3, CAPNS1, CARD10, CASK, CASP3, CASP4, CASP8, CASQ2, CAST, CAT, CATSPERT, CAV1, CAVIN2, CBFB, CBL, CBX3, CCDC125, CCDC22, CCDC27, CCDC38, CCDC50, CCDC62, CCDC71, CCL4L1, CCL5, CCND3, CCNDBP1, CCR10, CCT4, CCT5, CCT6A, CCT8, CD1D, CD22, CD244, CD2BP2, CD53, CD6, CD74, CD81, CD9, CD99, CDC25A, CDC25B, CDC37, CDC42, CDC73, CDCA2, CDH1, CDH23, CDK12, CDK13, CDK2, CDK4, CDK5, CDK5RAP3, CDKN1A, CDKN1B, CDKN2C, CELSR3, CEP350, CEP43, CEP63, CEP76, CERS2, CERS4, CFAP410, CFAP418, CFB, CFHR4, CFI, CFLAR, CHCHD3, CHD4, CHD6, CHEK1, CHEK2, CHMP2A, CHMP6, CHODL, CHRM2, CHRNA7, CHST11, CHUK, CIDEB, CLCN3, CLDN4, CLDN7, CLDN9, CLEC3B, CLEC4G, CLEC7A, CLEC9A, CLIC1, CLINT1, CLMN, CLPP, CLSTN1, CLTC, CLTCL1, CMTM6, CNKSR1, CNKSR3, CNPY3, CNTN5, COL1A1, COL2A1, COL5A1, COMP, COPS3, COPS5, COX6C, COXFA4L2, CPLX4, CPNE6, CPSF1, CRABP1, CRABP2, CREB3, CREB3L1, CREB5, CRELD2, CRIP1, CRIPTO, CROCC, CRX, CRYAB, CRYBA2, CS, CSNK1A1, CSNK1E, CSNK1G1, CSNK1G2, CSNK2B, CST3, CTAG1A, CTBP1, CTCF, CTDSP1, CTH, CTNNA1, CTNNB1, CTNNBIP1, CTSA, CTSS, CTSV, CTTNBP2, CUL1, CXCL9, CXCR2, CXCR4, CYB561D2, CYB5B, CYFIP1, CYFIP2, CYGB, CYP2C18, CYP2C9, CYSRT1, DAAM1, DARS2, DAXX, DAZAP2, DCAF6, DCAF7, DCAF8, DCAF8L2, DCC, DCN, DDAH2, DDIT3, DDIT4L, DDN, DDX1, DDX5, DDX52, DDX56, DDX6, DDX60L, DEDD, DEFB121, DEGS1, DFFA, DHX36, DHX9, DIS3, DISC1, DKK1, DLC1, DLG1, DLG4, DLG5, DLGAP4, DLK2, DLST, DMBX1, DMRT3, DNA2, DNAAF11, DNAAF3, DNAH3, DNAH5, DNAJC5, DNAJC8, DNAL4, DNALI1, DNM2, DOCK7, DOCK8, DOCK9, DPP4, DPP6, DRD2, DRG1, DSTYK, DXO, EBLN1, EBP, ECD, ECT2, EDA2R, EDC4, EEA1, EED, EEF1A1, EEF1A2, EEF2, EFEMP1, EFEMP2, EFNA1, EGFR, EHHADH, EIF1B, EIF2AK4, EIF2S3, EIF3D, EIF3E, EIF3F, EIF3K, EIF4G1, EIF4H, EIF6, ELOF1, ELOVL5, EMC7, EMD, EMG1, EML5, EMP1, ENKD1, ENO3, ENSA, ENTR1, EP300, EPB41, EPHB2, EPM2AIP1, EPN1, ERBB2, ERC1, ERCC2, ERGIC3, ERI1, ETS1, EVI5, EWSR1, EXO1, EXOC2, EXOC3, EXOC4, EXOC5, EXOC6, EXOC6B, EXOC7, EXOC8, EXOSC10, EXOSC4, EXTL1, EZH2, EZR, F11R, F2, F2R, F5, FAAP20, FADD, FAF1, FAM110A, FAM111B, FAM114A2, FAM174A, FAM20B, FAM8A1, FAM90A1, FAM9B, FANCL, FANCM, FARSB, FAS, FATE1, FAXDC2, FBLN1, FBP1, FBP2, FBXL12, FBXO25, FBXO4, FBXO45, FBXO6, FCGRT, FER, FES, FFAR2, FGF13, FGFR3, FHL1, FHL2, FHOD1, FILIP1L, FIMP1, FIS1, FKBP3, FKBP4, FKBP7, FLNA, FLOT1, FLOT2, FLT1, FLVCR2, FLYWCH1, FMO2, FMR1, FN1, FNDC9, FOLR1, FOS, FRAT2, FSCN1, FSIP1, FSTL1, FTL, FTSJ1, FURIN, FXR1, FXYD3, GABARAPL2, GABRD, GADD45A, GALC, GALNT14, GAN, GANAB, GAPDH, GARNL3, GAS7, GBA1, GBP6, GC, GDF15, GEM, GET4, GFI1B, GGA3, GH1, GID8, GIGYF1, GIT1, GJA4, GJA8, GJB5, GJC3, GLMN, GLYAT, GLYR1, GNAI2, GNAQ, GNAS, GNAZ, GNB1, GNB2, GNB3, GNG12, GOLGA2, GOLGA6L9, GOLGA7, GOLGB1, GOLM1, GORAB, GPATCH8, GPC4, GPHN, GPR151, GPR152, GPR161, GPR21, GPR37L1, GPR42, GPRC5A, GPS1, GPX8, GRAMD1A, GRB10, GRB2, GREB1, GRIN2B, GRM2, GSAP, GSC2, GSDMB, GSK3B, GSN, GTF2F1, GTF2F2, H1-4, H1-5, H2AC12, H2AC4, H2BC18, H3-4, H3C13, HAGHL, HBA1, HBD, HBE1, HBM, HBQ1, HBZ, HCCS, HCLS1, HDAC7, HDIP1, HEBP2, HECTD3, HERC1, HERC2, HERPUD1, HES1, HGH1, HIP1, HIPK1, HIVEP1, HLA-A, HLA-B, HLA-C, HMCN1, HMGN2, HMGN3, HMOX1, HMOX2, HNF4G, HNRNPA1L2, HNRNPD, HNRNPDL, HNRNPF, HNRNPH1, HNRNPH2, HNRNPK, HNRNPU, HOXA1, HPCA, HPCAL4, HRAS, HSCB, HSD17B3, HSD17B4, HSD3B7, HSP90AA1, HSP90AB1, HSPA1A, HSPB2, HTT, HYAL2, HYAL4, ICAM2, IDH2, IFNA2, IFT54, IGF2, IGF2R, IGFBP2, IGFBP4, IGFBP5, IGFBP6, IHH, IKBKB, IKBKE, IKBKG, IL18R1, IL4I1, ILF2, IMPDH2, INA, INCA1, INO80B, INSIG2, IQCB1, IQGAP1, IQSEC1, ITGA3, ITGA4, ITGA5, ITGB1, ITGB3, ITGB5, ITGB6, ITIH1, ITIH2, ITM2A, ITM2B, ITPR1, ITPR3, ITPRIP, JAGN1, JAK1, JAKMIP1, JMJD6, KANSL3, KARS1, KAZN, KCNIP2, KCNIP4, KCNK16, KCNK5, KDM1A, KEL, KHDRBS1, KHDRBS3, KIAA0232, KIAA2013, KIF14, KIF16B, KIF18B, KIF3B, KIFC1, KIR2DL2, KIR2DS4, KIR3DL1, KIR3DS1, KLK6, KLKB1, KLRC1, KMT2B, KNG1, KREMEN1, KRT31, KRT34, KRT39, KRT40, KRT8, KRTAP10-1, KRTAP10-7, KRTAP10-8, KRTAP19-2, KRTAP6-1, KRTAP6-2, KRTCAP3, KTN1, LAMA3, LAMA4, LAMA5, LAMP3, LAMTOR5, LAPTM4B, LBX1, LCE1C, LCE2C, LCE3A, LCE3D, LDLR, LEF1, LEPROT, LEUTX, LGALS1, LGALS3, LGALS3BP, LGALS8, LHFPL5, LILRB2, LIMA1, LIME1, LIMS1, LIN7B, LIN7C, LITAF, LMAN2, LNP1, LNX1, LOX, LRG1, LRP10, LRP6, LRPAP1, LRPPRC, LRRC25, LRRC45, LRRC47, LRRC8A, LRRCC1, LRRFIP2, LRRK2, LSR, LTBP1, LTBP4, LTF, LUM, LYN, LZTS1, MACF1, MAD2L2, MAEA, MAGEB4, MAL, MALL, MAP1A, MAP1B, MAP3K1, MAP3K14, MAP3K3, MAP3K5, MAP3K8, MAP7D1, MAPK1, MAPK14, MAPK3, MAPK6, MAPK8, MAPKAPK5, MAPT, MARCKS, MARCKSL1, MARK3, MARVELD2, MASP1, MAST1, MATCAP2, MATN3, MATR3, MBTD1, MCC, MCEE, MCM5, MCM7, MCRS1, MDFI, MDK, ME2, MED10, MED6, MEGF10, MEI4, MEIOB, MEOX2, MEP1B, MET, METTL9, MFSD1, MFSD6, MGST3, MID2, MINK1, MISP, MKLN1, MKRN3, MLH1, MMP15, MMP7, MOAP1, MOB4, MON2, MORC2, MOS, MPG, MPP3, MPP7, MR1, MRAP2, MREG, MRM1, MRPL12, MS4A6A, MS4A7, MSGN1, MSRB3, MT-CO1, MTF2, MTNR1A, MTNR1B, MTR, MTUS1, MUC1, MVP, MXRA5, MYADM, MYBBP1A, MYBPC1, MYBPC2, MYC, MYH14, MYL2, MYO16, MYO18B, MYO5B, MYO5C, MYO6, MYOM2, MYSM1, MZF1, N4BP1, N4BP2, NAA16, NAALAD2, NAALADL2, NANS, NAP1L1, NAPB, NCALD, NCAPD3, NCKAP5L, NCOA3, NCR3, NCSTN, NDRG1, NDUFA10, NDUFA5, NDUFB6, NEBL, NECTIN4, NEDD1, NEDD4, NEK1, NEK11, NEK3, NEK4, NEK6, NEK9, NEMP1, NF1, NFE2L2, NFKB1, NFKB2, NFKBIA, NFKBIB, NFU1, NFYC, NGDN, NHERF1, NHERF2, NIPAL3, NIPAL4, NKX2-5, NME2, NMI, NMRK2, NMT2, NOXA1, NPAS4, NPHP1, NPY1R, NQO1, NR2C2AP, NR4A1, NR4A3, NRAS, NSF, NSG1, NSG2, NSUN3, NT5C3A, NTAQ1, NTHL1, NUCLEOLIN, NUDCD3, NUDT3, NUP107, NUP88, NUTF2, NXN, OAT, OBSCN, OCA2, OCLN, OCRL, OFD1, OLR1, OR2AJ1, OR4K17, OSBP, OSER1, OSTF1, OTOF, OTUB1, OTUD4, PABPC1, PACSIN1, PACSIN3, PAFAH1B3, PAK1, PAK2, PAK6, PALMD, PAPOLA, PAPPA, PARD3, PARK7, PARP2, PAX7, PBDC1, PBK, PBX3, PCBD1, PCDHA4, PCF11, PCNA, PCNT, PCNX1, PCOLCE, PDCD11, PDCD4, PDE4DIP, PDE6D, PDGFRB, PDHB, PDLIM1, PDLIM3, PDZD4, PDZK1IP1, PEBP1, PECAM1, PEX5, PFDN1, PFDN5, PFN2, PGBD4, PGRMC1, PGRMC2, PHB1, PHB2, PHF19, PHF8, PHLPP1, PHYHIP, PI4KB, PICALM, PICK1, PIK3IP1, PIK3R1, PIK3R3, PIK3R6, PINX1, PITPNC1, PKM, PKNOX2, PLBD1, PLCB1, PLCB3, PLCD1, PLCE1, PLCG1, PLEC, PLEKHA5, PLEKHF2, PLEKHM1, PLEKHM2, PLG, PLGRKT, PLK1, PLOD1, PLP1, PLPP6, PLSCR1, PLXDC1, PMAIP1, PNMA5, PNN, PNPLA8, POLR1E, POLR3E, POMP, POT1, POU6F2, PPA1, PPARGC1A, PPIAL4C, PPIC, PPM1B, PPP1CC, PPP1R15A, PPP1R3B, PPP3R2, PQBP1, PRCP, PRDM10, PRDX1, PRDX4, PRKAB1, PRKAR1B, PRKCH, PRKD2, PRLR, PRMT5, PRNP, PROM1, PRRC2A, PRRG4, PRRT2, PRSS23, PSEN1, PSEN2, PSMD11, PSMD2, PSMD3, PSME3, PSMG1, PSMG2, PSORS1C2, PSTPIP1, PTEN, PTK2, PTP4A2, PTP4A3, PTPN1, PTPN12, PTPN20, PTPN9, PTPRC, PTPRE, PTPRJ, PTPRO, PTPRQ, PTTG1IP, PUF60, PVR, PYGO1, QSER1, QSOX1, R3HDML, RAB10, RAB11A, RAB11FIP3, RAB11FIP4, RAB14, RAB17, RAB1A, RAB1B, RAB21, RAB22A, RAB28, RAB2A, RAB32, RAB35, RAB39A, RAB39B, RAB3D, RAB3IL1, RAB3IP, RAB4A, RAB5B, RAB7A, RAB8A, RAB9A, RABEP1, RABEP2, RABIF, RAC1, RAC3, RAF1, RALA, RALB, RALGDS, RAN, RANBP2, RANBP9, RANGAP1, RAP1A, RAP1B, RAP1GAP, RAP1GDS1, RAP2A, RAP2B, RAPGEF1, RAPGEF2, RAPGEF3, RARA, RARG, RASA1, RASGRP4, RB1, RBKS, RBM6, RBMXL2, RBMY1A1, RBPMS, RCHY1, RDX, REC8, RECQL4, REL, RELA, RELL2, RERE, RETREG1, RETREG3, RFX6, RGS2, RGS20, RHCG, RHOA, RHOC, RHOD, RHOH, RHOXF2, RIC3, RIC8B, RILP, RINT1, RIPK2, RIPK3, RIPOR3, RMDN2, RMND5A, RMND5B, RNF208, RNF4, ROCK1, ROR1, RPF2, RPGR, RPGRIP1, RPGRIP1L, RPL18A, RPL23A, RPL24, RPL3, RPN2, RPP38, RPRM, RPS20, RPS3, RPS3A, RPS6, RPS6KA3, RPS8, RPS9, RPSA, RRBP1, RRP9, RSRC2, RTP2, RUNDC3A, RUSC2, RYR1, S100A10, S100A13, S100A14, S100A2, S100A4, SAA2, SAMM50, SAP18, SAR1A, SAT1, SAV1, SBDS, SCARF1, SCG2, SCN1B, SCN3B, SCN4A, SCNM1, SCRIB, SDC1, SDC2, SDC3, SDC4, SDCBP, SDF4, SDHAF4, SEC11A, SEC16A, SEC23A, SEC24B, SEC31A, SEC61B, SEC62, SEMA4D, SEPHS1, SERINC3, SERP1, SERPINA1, SERPINA5, SERPINB9, SERPINC1, SERPINF1, SERPING1, SERPINH1, SESTD1, SET, SETD7, SF1, SF3B4, SFRP4, SFT2D2, SFTPD, SGCG, SGIP1, SGK1, SGPL1, SGTA, SH3BP2, SH3BP4, SH3BP5, SH3GLB1, SH3KBP1, SHC3, SHH, SHISA2, SHISA5, SHMT2, SHOC2, SIRT2, SKIL, SKP2, SLC10A1, SLC10A6, SLC13A4, SLC13A5, SLC16A1, SLC16A10, SLC16A7, SLC18A1, SLC25A11, SLC26A11, SLC26A6, SLC2A1, SLC35A1, SLC35D4, SLC35E3, SLC35F6, SLC35H1, SLC36A3, SLC38A6, SLC39A1, SLC41A2, SLC48A1, SLC4A3, SLC4A8, SLC5A2, SLC61A1, SLC6A4, SLC7A1, SLPI, SLU7, SMAD1, SMAD2, SMAD3, SMAD4, SMAD9, SMARCC2, SMARCD2, SMC6, SMG6, SMIM1, SMIM5, SMN1, SMPD3, SMURF2, SMYD2, SNAP29, SNAPIN, SNRPB2, SNTA1, SNTB1, SNUPN, SNW1, SNX1, SNX6, SOD1, SORL1, SORT1, SPAG6, SPATA24, SPATA31E1, SPATA7, SPATS1, SPCS2, SPHK2, SPTA1, SPTAN1, SPTBN1, SPTBN2, SRC, SREBF2, SRGAP1, SRI, SRPK2, SSMEM1, ST6GALNAC1, STAC3, STAT5A, STAT6, STAU1, STC2, STEAP3, STING1, STIP1, STK11IP, STMN2, STOM, STRA8, STX10, STX11, STX12, STX17, STX1A, STX1B, STX2, STX4, STX7, STX8, STXBP1, STXBP5L, SUCO, SUN2, SUPT4H1, SUSD2, SUSD3, SVIL, SYNE1, SYNE4, SYNGR2, SYTL2, TAB2, TAC1, TAF9, TANK, TAPBPL, TAS2R5, TAX1BP1, TBC1D14, TBC1D17, TBC1D4, TBC1D5, TBCB, TBK1, TBXAS1, TCF12, TCP1, TDP2, TDRD7, TDRD9, TEAD3, TEKT4, TERF1, TET3, TF, TFAP2A, TFAP2C, TFE3, TFG, TFIP11, TGFB1, TGFB2, TGFB3, TGFBR1, TGM2, TGOLN2, THRAP3, THSD7A, TIAM1, TIMELESS, TIMP1, TINF2, TIRAP, TJP1, TK1, TLE1, TLE5, TLK1, TMBIM4, TMEM106C, TMEM107, TMEM140, TMEM154, TMEM179B, TMEM182, TMEM203, TMEM205, TMEM231, TMEM237, TMEM267, TMEM45B, TMEM50A, TMEM51, TMEM52B, TMEM60, TMEM70, TMEM80, TMEM89, TMEM9, TMIGD1, TMPRSS2, TNFAIP8, TNFRSF10A, TNFRSF10B, TNFRSF10D, TNFRSF19, TNFRSF1A, TNFRSF1B, TNFRSF21, TNIK, TNK2, TNPO2, TNPO3, TOM1, TOMM40L, TP53, TP53BP2, TPD52L2, TPPP, TRADD, TRAF1, TRAF2, TRAF3IP3, TRAF5, TRAF6, TRAPPC5, TREX1, TRIM17, TRIM28, TRIM54, TRIM55, TRIM63, TRIM65, TRMO, TRPC4, TRPC4AP, TRPS1, TSC22D1, TSG101, TSHZ3, TSPAN33, TTC19, TTL, TTLL1, TTLL7, TTN, TUBB4A, TWF2, TXN, TXNIP, U2AF2, UBAC1, UBC, UBE2D2, UBE2G2, UBE2J2, UBE2M, UBE2N, UBE3A, UBE3C, UBQLN1, UBQLN2, UBQLN4, UBXN7, UFD1, UHRF2, ULK1, UPF1, UPF2, UPK1B, URB2, USE1, USF2, USF3, USP14, USP54, UTP11, UTRN, VAMP2, VAMP5, VAMP8, VAPB, VASP, VAT1, VAV1, VAV2, VDAC1, VDR, VEGFA, VHL, VMA12, VOPP1, VPS11, VPS25, VPS26B, VPS35, VPS51, VSIR, VSNL1, VTI1B, WASF1, WASF2, WASHC1, WDCP, WDFY4, WDR37, WDR49, WDR5B, WDR83OS, WFDC1, WNK1, WWOX, XPO1, XRCC3, XRCC6, XRN1, YAP1, YBX1, YES1, YIPF6, YPEL5, YTHDC1, YWHAB, YWHAE, YWHAG, YWHAQ, YWHAZ, ZBTB35, ZC3H11D, ZCCHC12, ZDHHC15, ZDHHC17, ZDHHC9, ZFPL1, ZFYVE21, ZG16B, ZNF207, ZNF24, ZNF451, ZNF468, ZNF510, ZNF521, ZNF582, ZNF646, ZNF721, ZNF891, ZNF92, ZNRD2, ZP2, ZP3, ZP4, ZRANB1, ZSWIM2, ZYX
